Source: Rummagene, which extracts columns of genes from supplementary tables. Genes are given as human symbols even where the study used another organism, and not in the table's order.

Genes (94): ALDH3A2 ANKRD11 APPL1 AQR ARHGAP5 ARHGEF19 ATAD2 ATAD2B ATF7IP ATP2B4 BIRC6 C3orf52 CAB39L CDC14B CDK14 CHD9 CLEC16A CPLANE1 CRIM1 CYP24A1 DEF6 DENND4C DHRSX DNA2 DYM EHMT1 EIF4G3 ESYT2 EVPL EXO5 FER FGFR2 GAB1 HLA-B HLA-C HLA-DRB1 IL20RB KDM1A KLHL8 KMT5B KRT6A LPAR3 LRBA MAP3K4 MDN1 MTCL1 MYH7 NAA35 NBPF1 NCOA1 NEBL NSD2 OTUD4 PALM2AKAP2 PDK1 PDS5A PHC3 PNRC1 PRRC2C PSD3 PTPN13 RAB27A RAD23B RAPGEF5 RMDN3 RO60 SASS6 SBNO1 SCAMP1 SCEL SENP2 SF3B3 SMARCA5 SPAG16 SPEN STXBP3 SYNE2 TARP THSD1 TMPRSS2 TTN TUBGCP5 UBE2D2 UHRF2 UNC13B VCL XPO1 ZFHX3 ZMPSTE24 ZNF587 ZNF765 ZNF800 ZNFX1 ZSWIM5
Column: Table_1.XLSX-Sheet1-Unnamed_26
Caption: subjects with the threshold of |FC| ≥ 2 and p-value ≤ 0.05 (Figures 2A,B; **Supplementary Table 1**)  25 up-regulated circRNAs and 76 down-regulated circRNAs in cSCC compared to healthy subjects  Click here for additional data file

Paper: PMC8180850
